Gene lists read by software from the paper's tables and supplementary files (Rummagene). Names were converted to human gene symbols, whatever the organism studied; row order is not kept.

Genes (95): SOD1 IL16 IFNG CASP14 CLU SERPINA1 IL6R SERPING1 CCL15 IL9 LCN1 PRR4 S100A9 JCHAIN CALCA CCL2 S100A7 CCL4 IL1RN HP ANXA5 LTF S100A8 ZG16B CXCL9 PLG POTEI CSF3 PIGR CTSB APOA2 ORM1 SCGB1D2 DCD CXCL10 SCGB2A1 CTSS CXCL11 MIF IL6ST IL2 EGF ORM2 IL15 LGALS7B ELANE DMBT1 CCL3 ANXA2 MUC5AC TF F2 LYZ IL5 IL17A TCN1 VEGFA ALB AHSG C4A OPRPN LACRT NGF IL1R1 CCL11 CST1 PEBP1 CSF2 IL6 B2M SCGB1D1 CXCL5 C3 EGFR IL4 IL10 AZU1 CXCL8 TNF CST4 MMP9 TNFRSF1B ENO1 CCL5 AZGP1 CALR CX3CL1 ACTB PIP NPY LGALS3 SCGB2A2 CFL1 SMR3B IL1B
Column: v1.xml-Table_6-Gene_Symbol

Genes (20): PLA2G2A S100A12 S100A4 S100A11 PLAA PRDX5 BAZ2B ANXA11 ANXA1 ALDH3A1 GSTP1 S100A6 TGFA AQP5 MDN1 IL33 RREB1 SMARCA4 IL1A HSPB1
Column: v1.xml-Table_7-Gene_Symbol

Genes (15): LYZ CST4 LTF ANXA1 MMP9 TF AZGP1 ENO1 PRDX5 ALB PLAA ANXA11 LCN1 PIP S100A6
Column: v1.xml-Table_8-Biomarker_reference

Paper: PMC6035753
